Gene lists read by software from the paper's tables and supplementary files (Rummagene). Names were converted to human gene symbols, whatever the organism studied; row order is not kept.

Genes (92): ABRAXAS1, ACVR1B, AKT1, APC, AR, ATM, ATR, AXIN2, BAP1, BARD1, BLM, BMPR1A, BRCA1, BRCA2, BRIP1, CASP8, CBFB, CCND1, CDH1, CDK4, CDK6, CDKN2A, CHEK2, CSMD1, CTNNB1, DIRAS3, EGFR, EP300, EPCAM, ERBB2, ERBB3, ERCC4, ESR1, EXOC2, EXT2, FANCC, FBXO32, FGFR1, FGFR2, GATA3, GEN1, HERC1, HOXB13, IRAK4, ITCH, KMT2C, KRAS, MAP2K4, MAP3K1, MDM2, MED12, MEN1, MLH1, MRE11, MSH2, MSH6, MUC16, MUTYH, NBN, NCOR1, NEK2, NF1, PALB2, PALLD, PBRM1, PCGF2, PIK3CA, PIK3R1, PMS1, PMS2, PPM1L, PTEN, PTGFR, RAD50, RAD51, RAD51C, RAD51D, RB1, RET, SMAD4, SMARCA4, STK11, SYNE1, TGFB1, TOE1, TP53, TRAF5, VHL, WEE1, XRCC2, XRCC3, ZBED4
Column: 12920_2021_1032_MOESM9_ESM.xlsx-liberal-gene; 12920_2021_1032_MOESM8_ESM.xlsx-liberal-gene; 12920_2021_1032_MOESM7_ESM.xlsx-liberal-gene
Caption: Additional file 9. Table S5: Gene-level results for ER- vs. Control comparisons for all 12 combinations of QC filters and analysis methods

Genes (91): ABRAXAS1, ACVR1B, AKT1, APC, AR, ATM, ATR, AXIN2, BAP1, BARD1, BLM, BMPR1A, BRCA1, BRCA2, BRIP1, CASP8, CBFB, CCND1, CDH1, CDK4, CDK6, CDKN2A, CHEK2, CSMD1, CTNNB1, DIRAS3, EGFR, EP300, EPCAM, ERBB2, ERBB3, ERCC4, ESR1, EXOC2, EXT2, FANCC, FBXO32, FGFR1, FGFR2, GATA3, GEN1, HERC1, HOXB13, IRAK4, ITCH, KMT2C, KRAS, MAP2K4, MAP3K1, MDM2, MED12, MEN1, MLH1, MRE11, MSH2, MSH6, MUC16, MUTYH, NBN, NCOR1, NEK2, NF1, PALB2, PALLD, PBRM1, PCGF2, PIK3CA, PIK3R1, PMS1, PMS2, PPM1L, PTEN, PTGFR, RAD50, RAD51, RAD51C, RAD51D, RB1, RET, SMAD4, SMARCA4, STK11, SYNE1, TGFB1, TP53, TRAF5, VHL, WEE1, XRCC2, XRCC3, ZBED4
Column: 12920_2021_1032_MOESM9_ESM.xlsx-classical-gene; 12920_2021_1032_MOESM9_ESM.xlsx-strict-gene; 12920_2021_1032_MOESM8_ESM.xlsx-classical-gene; 12920_2021_1032_MOESM8_ESM.xlsx-strict-gene; 12920_2021_1032_MOESM7_ESM.xlsx-classical-gene; and 1 more
Caption: Additional file 9. Table S5: Gene-level results for ER- vs. Control comparisons for all 12 combinations of QC filters and analysis methods

Paper: PMC8278587
